Gene lists read by software from the paper's tables and supplementary files (Rummagene). Names were converted to human gene symbols, whatever the organism studied; row order is not kept.

Genes (2348): A2M, AAAS, AARS1, ABCB10, ABCC1, ABCC3, ABCC5, ABCD1, ABCD3, ABCF2, ABCG1, ABHD16A, ABHD2, ABI1, ABITRAM, ABRACL, ABRAXAS1, ABTB2, ACAA2, ACBD5, ACE, ACO1, ACOD1, ACOT12, ACOT9, ACOX1, ACSL1, ACTA2, ACTR1B, ACVRL1, ADA, ADA2, ADAD1, ADAMTS5, ADAR, ADCY4, ADD3, ADGRD1, ADGRE1, ADGRE5, ADI1, ADISSP, ADM, ADNP, ADPGK, ADPRH, ADPRS, AEN, AFMID, AGAP1, AGL, AGO1, AGO2, AGPAT1, AGPAT2, AGPAT3, AGPAT5, AIM2, AJM1, AKAP6, AKAP7, AKIRIN2, AKT2, ALDH18A1, ALDH4A1, ALG3, ALOX5, ALOX5AP, AMBRA1, AMD1, AMDHD1, AMER1, AMPD2, ANAPC16, ANAPC7, ANKFY1, ANKH, ANKIB1, ANKMY2, ANKRD22, ANKRD28, ANKRD42, ANKRD50, ANO10, ANOS1, ANTXR1, ANTXR2, ANXA3, ANXA4, AOC1, AP1B1, AP2A1, AP3B1, AP3M2, AP4B1, APAF1, APBA1, APH1B, APLP2, APOA4, APOBEC3A, APOBEC3B, APOBEC3D, APOBEC3F, APOBEC3G, APOC1, APOE, APOL1, APOL2, APOL3, APOL6, APPL2, ARAP2, ARB2A, ARFGEF1, ARHGAP12, ARHGAP15, ARHGAP21, ARHGAP25, ARHGAP6, ARHGAP9, ARHGDIB, ARHGEF3, ARHGEF40, ARHGEF9, ARID4A, ARID5A, ARL11, ARL3, ARL5A, ARMC1, ARMC6, ARPC5L, ARRB1, ARRDC4, ARSA, ARV1, ASCL2, ASL, ASNSD1, ASPA, ASPHD2, ATF3, ATF5, ATF6B, ATG2B, ATG9A, ATIC, ATOH1, ATOSA, ATP10A, ATP13A2, ATP13A3, ATP1A2, ATP23, ATP2B1, ATP5MC1, ATP5MC2, ATP6V0A1, ATP6V0A2, ATP6V0D2, ATP6V1H, ATP9A, ATPSCKMT, ATRN, ATXN10, ATXN2, ATXN7, ATXN7L1, AURKA, AXL, AZI2, B3GNT2, B3GNT5, B3GNT6, B4GALT5, BACE1, BAG1, BAIAP2, BAK1, BARD1, BATF2, BATF3, BAZ1A, BAZ2A, BBX, BCAT1, BCL2A1, BCL2L11, BCL2L13, BCLAF1, BCORL1, BCS1L, BDP1, BEND5, BET1, BHLHE40, BIRC2, BKGD, BLOC1S3, BLOC1S6, BLTP1, BLTP2, BLTP3A, BLTP3B, BLVRA, BLVRB, BLZF1, BMAL2, BMERB1, BMP2, BMP2K, BMPR1A, BMPR2, BNC2, BNIP3, BOD1L1, BPI, BPNT1, BRD8, BRF1, BRIP1, BST2, BTF3, BTK, BTN3A1, BTN3A3, BUB1, BZW2, C17orf67, C1GALT1, C1GALT1C1, C1QA, C1orf52, C21orf91, C3, C3AR1, C3orf38, C4orf33, C5AR1, C5orf15, C5orf34, C6orf62, CA2, CAB39, CAB39L, CABP5, CACNA2D4, CACYBP, CALCOCO2, CALHM5, CALHM6, CALU, CAMK1, CAMK2D, CAMKK2, CAMTA2, CAPRIN2, CARD16, CARD6, CARM1, CARNMT1, CASD1, CASK, CASKIN1, CASP1, CASP10, CASP3, CASP4, CASP7, CASS4, CASTOR2, CATSPER1, CBR1, CBR3, CBR4, CBX1, CBX5, CCDC102B, CCDC198, CCDC47, CCDC71L, CCDC88A, CCK, CCL13, CCL2, CCL24, CCL3, CCL3L3, CCL4, CCL4L2, CCL7, CCL8, CCN5, CCNA1, CCND2, CCND3, CCNG2, CCNJ, CCNL1, CCNY, CCNYL1, CCP110, CCR1, CCR5, CCT3, CCT6A, CD101, CD163L1, CD180, CD1A, CD1C, CD1D, CD1E, CD27, CD274, CD28, CD2AP, CD33, CD38, CD4, CD40, CD44, CD47, CD48, CD55, CD69, CD72, CD80, CD86, CD93, CD99, CDC123, CDC23, CDC25B, CDC73, CDH23, CDH3, CDH5, CDIN1, CDK17, CDK2AP1, CDK4, CDK5, CDK6, CDKN1C, CDRT15L2, CDS1, CEBPA, CEBPD, CEMIP2, CENPV, CEP120, CEP128, CEP350, CEP43, CERK, CERS6, CFAP298, CFAP36, CFAP68, CFLAR, CGAS, CH25H, CHAF1B, CHCHD5, CHCHD7, CHD1, CHD4, CHD8, CHI3L2, CHID1, CHIT1, CHML, CHMP5, CHST15, CHSY1, CIAO1, CILK1, CITED2, CKB, CLCN3, CLCN4, CLDN1, CLDN23, CLEC2B, CLEC3A, CLEC4A, CLEC4E, CLEC5A, CLIC1, CLIC3, CLIC4, CLINT1, CLMP, CLN8, CLPB, CLTB, CLU, CMPK2, CMSS1, CMTM4, CMTR1, CNDP2, CNIH1, CNN3, CNNM2, CNNM3, CNNM4, CNOT1, CNP, CNTN1, COG5, COLEC12, COLGALT1, COPS3, COPS4, COQ10B, CORO1A, CORO2A, COTL1, COX14, COX7A2L, COXFA4L3, CPA3, CPA6, CPAMD8, CPEB2, CPEB3, CPNE5, CPNE8, CPPED1, CPSF1, CPVL, CRABP1, CRAT, CREB3L2, CREBL2, CREBRF, CRIM1, CRLS1, CROT, CRTC3, CRYBG3, CS, CSF1, CSF2RA, CSRNP1, CSRP1, CST3, CTBP2, CTDSP2, CTNNBL1, CTNS, CTPS1, CTR9, CTSA, CTSH, CTSO, CUL1, CUL3, CUL4B, CUL7, CUX1, CXADR, CXCL10, CXCL11, CXCL12, CXCL8, CXCL9, CXCR4, CYB5D2, CYB5R1, CYBC1, CYCS, CYLD, CYP1B1, CYP27A1, CYP2S1, CYREN, CYTH1, CYTIP, DAAM1, DAB2, DAB2IP, DAGLB, DALRD3, DAP3, DAPK1, DAPP1, DARS2, DCAKD, DCANP1, DCK, DCLK2, DCLRE1B, DCP1A, DCSTAMP, DCTN5, DCTPP1, DCUN1D5, DDB1, DDX18, DDX46, DDX52, DDX59, DDX60, DDX60L, DECR1, DEDD, DEFB116, DEGS1, DEK, DELE1, DENND11, DENND1A, DENND1B, DENND5A, DEPDC7, DESI1, DGAT2L6, DHCR24, DHRS3, DHRS9, DHRSX, DHX32, DHX35, DHX57, DHX58, DICER1, DIO2, DIP2B, DIPK1A, DIS3, DKK3, DLAT, DLG1, DMAC1, DNAAF5, DNAAF8, DNAAF9, DNAJA1, DNAJC1, DNAJC15, DNAJC21, DNASE1, DNASE1L2, DNASE2B, DNMT3A, DNPEP, DOCK10, DOCK2, DOCK5, DOCK8, DOK2, DOK3, DPP7, DPP9, DPYSL3, DRAM1, DRAM2, DRAP1, DSC2, DTD1, DTNA, DTNB, DTWD2, DTX3L, DUS2, DUSP10, DUSP5, DUSP7, DYNLT1, EBNA1BP2, ECM1, EDN1, EEIG1, EEPD1, EFHD2, EFNB1, EFR3A, EHD3, EHD4, EIF2AK1, EIF2AK2, EIF2D, EIF2S3, EIF3B, EIF3H, EIF3L, EIF4EBP1, EIF4EBP2, EIF5B, ELAVL4, ELF1, ELF4, ELFN1, ELK1, ELK3, ELK4, ELOVL7, ELP4, ELSPBP1, EMB, EMP1, ENC1, ENDOD1, ENG, ENTPD1, ENTPD4, ENTPD5, ENTREP3, ENY2, EOGT, EPAS1, EPB41, EPHA7, EPHB2, EPN2, EPOP, EPRS1, EPSTI1, ERCC1, ERCC2, ERO1B, ERP27, ERP44, ESF1, ESM1, ESYT1, ESYT2, ETV7, EVI2A, EVI2B, EWSR1, EXOC6, EXOSC5, EXOSC9, EXT1, EXTL2, EXTL3, EYA2, EZR, FAABTP, FAAP100, FABP3, FABP4, FADS1, FADS2, FAF1, FAH, FAHD1, FAM110A, FAM111A, FAM117B, FAM135A, FAM161A, FAM162A, FAM168A, FAM168B, FAM174C, FAM222B, FAM241A, FAM3A, FAM8A1, FANCA, FAR1, FAR2, FARP2, FARSB, FASN, FASTK, FASTKD1, FBXL14, FBXO16, FBXO21, FBXO32, FBXO38, FBXO6, FBXO7, FCGBP, FCGR2B, FCGRT, FCHSD2, FDPS, FES, FGD2, FGF5, FGFBP1, FGL1, FGL2, FGR, FH, FHL3, FILIP1L, FIRRM, FKBP14, FKBP4, FLNA, FLNB, FLOT1, FLRT2, FLVCR2, FMNL2, FMR1, FNIP2, FOCAD, FOXC1, FOXN2, FOXO4, FPR1, FPR2, FRK, FSCN1, FTO, FUBP1, FUT4, FUZ, FXYD5, FYTTD1, FZD3, FZD7, G0S2, GABARAPL1, GABBR1, GABRB2, GADD45B, GAL3ST4, GALM, GALNS, GALNT11, GALNT12, GALNT18, GALNT7, GAN, GAREM1, GART, GAS2, GAS2L3, GASK1B, GBA1, GBP1, GBP2, GBP3, GBP4, GBP5, GBP6, GCH1, GCLC, GCNT1, GCSAML, GDPD5, GEMIN4, GFM2, GFRA2, GGA2, GIMAP2, GIMAP4, GIMAP6, GIMAP8, GJD4, GLCCI1, GLCE, GLDN, GLG1, GLIPR2, GLOD4, GLP1R, GLRX, GLT8D1, GLTP, GMDS, GMPR, GNA12, GNA13, GNB4, GNG2, GNPDA1, GNPDA2, GNPTAB, GOLIM4, GON7, GOT1, GPAT3, GPATCH1, GPATCH11, GPATCH2, GPBAR1, GPBP1, GPC5, GPCPD1, GPD1, GPD1L, GPD2, GPHN, GPR141, GPR155, GPR180, GPR34, GPR35, GPR65, GPR82, GPR85, GPR88, GPRIN3, GPX3, GRAMD1B, GRAMD4, GREM1, GRID1, GRIN3A, GRIP2, GRK6, GSDMD, GSR, GSTCD, GTF2A2, GTF2B, GTF3C2, GTPBP1, GTPBP2, GUCY1A1, GUF1, GUSB, H1-2, H1-4, H1-5, H2AC11, H2AC15, H2AC17, H2AC6, H2AC8, H2AZ2, H2BC12, H2BC21, H3-3B, H3C7, H4C2, H4C3, H4C5, H4C8, H4C9, HACD2, HACD3, HACL1, HACL2, HADH, HAPLN3, HBEGF, HBP1, HBS1L, HCST, HDAC1, HDAC5, HDAC6, HDAC8, HDDC3, HDX, HEATR1, HEATR5A, HECTD1, HECTD4, HEG1, HELT, HELZ2, HERC1, HERC2, HERC5, HERC6, HES4, HESX1, HEXA, HEXD, HGF, HGH1, HGSNAT, HIP1, HIVEP2, HK2, HK3, HLA-DPA1, HLA-DPB1, HLA-DQA1, HLA-E, HLA-F, HLF, HLTF, HMGCR, HNF1A, HNMT, HNRNPLL, HOMER3, HPD, HPGDS, HPSE, HS2ST1, HSD17B4, HSH2D, HSPA1A, HSPA1B, HSPA4L, HSPD1, HTR3E, HTR7, HTT, HUWE1, HVCN1, IARS1, ICAM2, IDO1, IDS, IER2, IER3, IFI16, IFI27, IFI35, IFI44, IFI44L, IFI6, IFIH1, IFIT1, IFIT2, IFIT3, IFIT5, IFITM1, IFITM2, IFNA13, IFNAR1, IFNGR1, IFNLR1, IFT122, IFT56, IFTAP, IGFBP4, IGSF8, IL10RA, IL10RB, IL13RA1, IL15, IL15RA, IL16, IL17REL, IL1B, IL1RN, IL27RA, IL3RA, IL6, IL6R, IMP4, IMPA2, IMPACT, IMPDH2, INA, INIP, INPP1, INPP5B, INPPL1, INSIG2, INTS12, INTS6L, IPCEF1, IPO13, IPO7, IPO8, IRAK3, IRF1, IRF2, IRF4, IRF5, IRF7, IRF9, ISG15, ISG20, ISYNA1, ITFG2, ITGA2, ITGA6, ITGAE, ITGAL, ITGAM, ITGAV, ITGB2, ITGB3, ITPR2, ITPRIPL2, ITSN1, IVNS1ABP, JADE2, JAK2, JAK3, JAKMIP2, JPH2, JUND, JUP, KARS1, KAT2B, KAT6B, KBTBD8, KCNA6, KCNAB2, KCNG2, KCNIP3, KCNK13, KCNK17, KCTD10, KCTD18, KDM1B, KDM2B, KDM5B, KIAA0040, KIAA0232, KIAA0753, KIAA1143, KIAA1958, KIF1C, KIF20B, KITLG, KLF10, KLF3, KLF6, KLHDC3, KLHL12, KLHL2, KLHL41, KLK10, KMT2C, KNSTRN, KPNA1, KRT83, LACTB, LAMB1, LAMC1, LAMP3, LAP3, LARS1, LAT2, LCLAT1, LCT, LDAH, LDB1, LDHB, LDLRAD4, LDLRAP1, LEPROTL1, LGALS9, LGALSL, LGR4, LHFPL5, LILRA5, LILRB1, LILRB2, LIPC, LLPH, LMBR1, LMLN, LMNB1, LMO2, LMO4, LNPK, LNX1, LONP2, LOX, LPAR5, LPGAT1, LPIN2, LPL, LPXN, LRIG3, LRP1, LRP8, LRPAP1, LRPPRC, LRRC25, LRRC3, LRRC39, LRRC46, LRRC8A, LRRC8B, LRRIQ1, LRRK2, LSS, LTA4H, LUC7L3, LY6E, LY6G5C, LY86, LYN, LYPD1, LYPD5, LYPLAL1, LYRM7, LYSET, LYSMD2, LYZ, LZTFL1, LZTS3, MACC1, MACROH2A2, MAF, MAFB, MAML2, MAN1A2, MAN2A2, MAN2B1, MAN2B2, MAP2, MAP2K5, MAP2K6, MAP3K2, MAP4K3, MAP4K4, MAP7D3, MAPK14, MAPKAP1, MAPRE2, MAPRE3, MARCHF1, MARCHF3, MARCKS, MARVELD1, MASTL, MAT1A, MAT2B, MATK, MATR3, MAX, MBD4, MBNL1, MBNL2, MBNL3, MBOAT1, MCC, MCCC1, MCEE, MCL1, MCM4, MCM6, MCM9, MCOLN1, MCOLN2, MCUB, MDFIC, MDN1, ME1, ME2, MEA1, MED12, MED13, MED25, MEGF9, MEIKIN, MELK, MEP1B, METTL15, METTL4, MFF, MFN1, MFSD12, MFSD6, MGAT4A, MGAT5, MGST2, MIA3, MICB, MID1, MID1IP1, MIER1, MIIP, MINK1, MIOS, MIX23, MKKS, MLKL, MLLT11, MLXIP, MMD, MMGT1, MMP9, MMS22L, MNDA, MOB1A, MOB3A, MOCS2, MOSPD1, MOV10, MPC2, MPHOSPH6, MPI, MPV17L, MRC1, MRFAP1L1, MRPL11, MRPL15, MRPL17, MRPL21, MRPL24, MRPL3, MRPL32, MRPL4, MRPL40, MRPL51, MRPS15, MRPS2, MRPS27, MRTFA, MRTFB, MSH2, MSH6, MSL3, MSMO1, MSR1, MT1A, MT1B, MT1M, MT2A, MT4, MTA1, MTERF4, MTF1, MTFR1L, MTHFD1L, MTHFD2, MTMR12, MTMR2, MTPAP, MTREX, MTSS2, MVB12B, MVD, MVP, MX1, MX2, MXD4, MXI1, MYC, MYD88, MYG1, MYH9, MYL12A, MYO10, MYO1C, MYO1F, MYO5A, MYO6, MYO7A, MYO9B, MYOF, MYOZ1, N4BP1, NAA35, NABP1, NABP2, NACA, NADK, NAGK, NAMPT, NAPA, NARS1, NAT10, NBEAL1, NBN, NCAM2, NCAPH, NCF2, NCF4, NCK2, NCKAP5, NCLN, NCOA2, NCOA3, NCOA7, NCOR2, NDUFA9, NDUFAF8, NDUFB10, NDUFB9, NDUFC1, NDUFS2, NDUFS8, NEBL, NECAP2, NECTIN1, NECTIN2, NECTIN3, NEDD9, NEK6, NEMF, NEO1, NEURL3, NEXN, NFATC2, NFE2L3, NFIX, NFKBIB, NHLRC3, NIBAN1, NIBAN2, NICOL1, NIF3L1, NIFK, NINJ1, NINJ2, NKAIN1, NLRC4, NLRC5, NMD3, NME7, NMI, NMUR1, NOD2, NOL10, NOL4L, NOL9, NOLC1, NOP58, NPL, NPM1, NPM3, NQO1, NR3C1, NR4A3, NRBP1, NRIP1, NRN1, NRP1, NRROS, NRSN2, NSA2, NSMAF, NSUN7, NT5C3A, NT5C3B, NT5DC1, NT5DC2, NUAK1, NUB1, NUCB1, NUCB2, NUCKS1, NUCLEOLIN, NUDCD1, NUMA1, NUP160, NUP205, NUP85, NUPR1, NXF1, NXT2, OAS1, OAS2, OAS3, OASL, OAT, OBP2A, OCSTAMP, ODC1, ODF2L, OGA, OGFR, OGFRL1, OLR1, OMA1, OPHN1, OPN3, OPTN, OR2D2, OR2J2, OR4N5, OR52J3, OR5D13, OR8G5, ORC5, OSBPL11, OSBPL1A, OSBPL6, OSBPL8, OSGEP, OTOF, OTUD7B, OTULINL, OXA1L, P2RX7, P2RY14, P2RY6, P4HA1, P4HB, PA2G4, PAAF1, PABIR3, PABPC1, PABPC4, PAICS, PANK2, PANK3, PANX1, PAQR5, PAQR8, PARD3, PARG, PARK7, PARL, PARM1, PARP10, PARP11, PARP12, PARP14, PARP15, PARP4, PARP8, PARP9, PARVG, PATL1, PAX5, PCGF5, PCID2, PCM1, PCMTD1, PCMTD2, PCYOX1, PDCD11, PDCD1LG2, PDE12, PDE4B, PDE7A, PDGFC, PDGFRL, PDHA1, PDHB, PDK1, PDK2, PDLIM2, PDZD8, PER3, PEX2, PEX26, PEX3, PFAS, PFKFB3, PFKP, PHACTR1, PHACTR2, PHACTR4, PHB1, PHF10, PHLDA1, PHLPP1, PI4K2B, PIGB, PIGM, PIGT, PIK3AP1, PIK3C2A, PIK3CB, PIK3IP1, PIK3R2, PIK3R3, PIK3R6, PIM3, PINX1, PIP4K2B, PIP4P2, PIP5K1A, PIP5K1C, PKN2, PLA2G15, PLA2G2C, PLA2G2F, PLA2G4C, PLAAT2, PLAAT3, PLAAT4, PLAGL1, PLAU, PLB1, PLCB2, PLCG2, PLCL1, PLD1, PLD2, PLD3, PLEC, PLEK, PLEKHA2, PLEKHA4, PLEKHF2, PLEKHJ1, PLEKHO1, PLIN2, PLOD1, PLOD2, PLPP3, PLPP4, PLPP5, PLSCR1, PLXDC2, PLXNB2, PLXND1, PMAIP1, PML, PMP22, PMPCA, PMPCB, PMS2, PMVK, PNPLA4, PNPLA6, PNPO, PNPT1, PNRC1, PNRC2, POGLUT3, POGZ, POLA2, POLD2, POLR1A, POLR1C, POLR1H, POM121, POMGNT2, POMK, POMP, POPDC1, PPA1, PPARD, PPARG, PPIF, PPIP5K2, PPM1B, PPM1K, PPME1, PPP1CC, PPP1R7, PPP2R2A, PPP2R5D, PPP3CA, PPP5C, PPP6R3, PRDX4, PREB, PREP, PREPL, PREX1, PRH2, PRKACA, PRKACB, PRKAG1, PRKAG2, PRKAR2A, PRKAR2B, PRKCE, PRKD2, PRKDC, PRKX, PRORP, PROS1, PROSER3, PROX1, PRPF19, PRPF38B, PRPF8, PRPS1, PRPS2, PRR21, PRR5L, PRRC1, PRRG2, PRRG4, PRSS36, PSMA2, PSMA3, PSMA4, PSMA5, PSMB10, PSMB8, PSMB9, PSMD1, PSME2, PSTPIP2, PTER, PTGER2, PTGES2, PTGFRN, PTGS1, PTK2B, PTP4A1, PTPA, PTPN11, PTPN22, PTPRD, PTPRG, PUM3, PVR, PXK, PXN, PYGL, PYGO2, PYHIN1, QPCT, QSER1, QTMAN, R3HDM1, R3HDM2, RAB11FIP1, RAB12, RAB24, RAB27A, RAB2B, RAB32, RAB38, RAB39A, RAB3GAP1, RAB3IL1, RAB40B, RAB42, RAB5IF, RAB8A, RAB8B, RAB9A, RABAC1, RABEPK, RABGAP1L, RABGGTA, RABGGTB, RABL6, RAC2, RAD17, RAD50, RAD9A, RALGAPA2, RALGDS, RANBP2, RAP2A, RAP2B, RAPGEF1, RAPGEF2, RAPSN, RASA1, RASGEF1B, RASGRP1, RASSF2, RBCK1, RBL1, RBL2, RBM43, RBMS1, RBMS2, RBP4, RBPJ, RCAN3, RCN2, RDH10, RDH11, RDM1, REC8, RECQL4, RELA, RELB, RELL1, RERE, RET, REV3L, REXO2, RFC3, RFC4, RFK, RFLNB, RFTN1, RGL1, RGS12, RGS14, RHBDF2, RHOBTB2, RHOBTB3, RHOQ, RIC1, RICTOR, RIGI, RIN2, RIN3, RINT1, RIOK3, RIPK1, RIPK2, RIPK4, RIPOR1, RMC1, RNASEH2B, RND3, RNF114, RNF125, RNF138, RNF141, RNF149, RNF19A, RNF19B, RNF213, RNF217, RNF31, RNF41, RNPEPL1, ROCK1, ROGDI, ROPN1, RORC, RPA1, RPAP1, RPF2, RPGR, RPGRIP1L, RPL10A, RPL23, RPL3, RPL4, RPL5, RPL6, RPL7A, RPS13, RPS27L, RPS3, RPS6, RPS6KA1, RPS6KA3, RPS6KA5, RPS6KC1, RPTOR, RRAD, RRAGC, RRAGD, RRM2, RRP1, RSAD2, RSBN1L, RSL1D1, RSPH1, RSPH14, RTCB, RTN1, RTP4, RUBCN, RUNX3, RUSC1, RUVBL2, RXFP1, RXRA, RXYLT1, S100A8, S100B, S100Z, S1PR1, SAMD14, SAMD9, SAMD9L, SAMM50, SAMTOR, SAP18, SAT1, SAT2, SBF2, SBNO1, SC5D, SCFD2, SCGB2B2, SCIMP, SCIN, SCLT1, SCRN1, SCRN3, SCYL3, SDC2, SDC4, SDCCAG8, SDS, SEC23B, SECTM1, SELE, SELPLG, SEMA3A, SEMA4A, SEMA4D, SEMA6B, SENP7, SEPTIN3, SEPTIN4, SEPTIN6, SERAC1, SERINC4, SERINC5, SERPINA1, SERPINB1, SERPINB9, SERPINF1, SERPING1, SESN1, SESN2, SEZ6L2, SF3A3, SFRP4, SFT2D2, SFXN1, SFXN2, SFXN5, SGCB, SGPP1, SGSM1, SH3YL1, SHARPIN, SHB, SHFL, SHMT2, SHOX2, SHTN1, SIAE, SIAH2, SIDT1, SIDT2, SIGLEC1, SIGLEC10, SIGLEC9, SIL1, SIPA1L3, SIRT4, SKAP2, SLAMF7, SLC12A2, SLC12A4, SLC12A6, SLC15A1, SLC15A4, SLC16A1, SLC16A3, SLC16A5, SLC17A5, SLC17A9, SLC18B1, SLC19A1, SLC1A5, SLC20A1, SLC23A1, SLC25A11, SLC25A24, SLC25A28, SLC25A35, SLC25A40, SLC25A43, SLC25A45, SLC25A46, SLC25A5, SLC25A6, SLC26A2, SLC27A1, SLC27A3, SLC27A4, SLC28A3, SLC2A3, SLC2A9, SLC30A5, SLC30A9, SLC31A2, SLC35E1, SLC36A1, SLC37A1, SLC37A2, SLC37A4, SLC38A5, SLC39A7, SLC40A1, SLC44A2, SLC46A1, SLC46A3, SLC48A1, SLC4A7, SLC60A2, SLC61A1, SLC71A1, SLC71A2, SLC7A1, SLC7A11, SLC7A5, SLC7A6, SLC7A8, SLCO3A1, SLCO4A1, SLFN11, SLFN12, SLFN13, SLFN5, SLITRK4, SLX4IP, SMAD1, SMAD3, SMAD6, SMAP2, SMARCA4, SMARCA5, SMC3, SMC5, SMCHD1, SMG7, SMIM14, SMIM23, SMIM24, SMIM5, SMIM8, SMPD2, SMU1, SMURF1, SNAP23, SNAPC1, SNAPC2, SNAPC3, SNN, SNRNP200, SNTB1, SNU13, SNX10, SNX14, SNX20, SNX22, SNX25, SNX27, SNX29, SNX30, SNX5, SNX6, SNX7, SOBP, SOCS1, SOS1, SP100, SP110, SP140, SP140L, SPART, SPATA31C2, SPATA31E1, SPATA7, SPATS2L, SPDEF, SPHK1, SPINT1, SPMIP3, SPOPL, SPR, SPRED1, SPRED2, SPRY1, SPSB1, SPTAN1, SPTLC2, SPTLC3, SQOR, SRC, SRGAP1, SRGAP2, SRI, SRM, SRP72, SRPRB, SRRM1, SRRM2, SRSF1, SSC4D, SSH2, SSR4, ST3GAL5, ST3GAL6, ST6GAL1, ST6GALNAC4, ST8SIA4, STAB1, STAC, STAC3, STAM, STAMBPL1, STAP1, STARD5, STARD7, STAT1, STAT2, STAT3, STAT4, STAU1, STAU2, STEAP3, STEAP4, STEEP1, STIMATE, STING1, STK24, STMN1, STN1, STOM, STX11, STX17, STXBP1, STXBP5, SUB1, SUCLG1, SUGCT, SUMF1, SUMF2, SYK, SYNGR2, SYNPO, SYPL2, SYT1, SYT17, TADA1, TADA3, TAF12, TAF4, TAGAP, TAGLN, TANC2, TAOK3, TAP1, TAP2, TAS2R10, TAS2R3, TASL, TBC1D14, TBC1D17, TBC1D2, TBC1D8, TBL1XR1, TBX1, TBX3, TBXAS1, TCEAL4, TCF21, TCF4, TCTA, TCTN3, TDRD3, TDRD7, TDRKH, TECTA, TENT2, TENT4A, TENT4B, TENT5A, TESK1, TEX264, TFB2M, TFEC, TGFB2, TGFBR1, TGFBR2, TGIF1, TGIF2, THADA, THBD, THEMIS2, THTPA, THUMPD3, TIA1, TIAM2, TIMM10, TIMM21, TIMM23, TIMP1, TINF2, TIPARP, TIRAP, TJP1, TKT, TLE4, TLNRD1, TLR3, TLR5, TLR6, TLR7, TLR8, TM6SF1, TMA16, TMBIM1, TMC6, TMC8, TMCC3, TMEM106A, TMEM109, TMEM123, TMEM126A, TMEM127, TMEM140, TMEM150B, TMEM158, TMEM168, TMEM171, TMEM184B, TMEM184C, TMEM192, TMEM201, TMEM209, TMEM219, TMEM223, TMEM229B, TMEM236, TMEM26, TMEM267, TMEM268, TMEM273, TMEM37, TMEM42, TMEM47, TMEM50A, TMEM60, TMEM62, TMEM63A, TMEM86A, TMEM97, TMPRSS13, TMX1, TNF, TNFAIP6, TNFRSF14, TNFSF10, TNFSF13B, TNFSF18, TNKS2, TOB2, TOM1L1, TOMM40L, TOMM70, TOP2B, TOR1B, TOR3A, TPCN1, TPR, TPRG1L, TPST2, TRADD, TRAF1, TRAF5, TRAF7, TRAFD1, TRANK1, TRAP1, TRAPPC2L, TRIB1, TRIB2, TRIL, TRIM14, TRIM21, TRIM22, TRIM24, TRIM25, TRIM26, TRIM28, TRIM38, TRIM5, TRIM56, TRIM7, TRIM8, TRIP11, TRIP4, TRMT10C, TRMT61B, TRPC4AP, TRRAP, TSC1, TSC22D2, TSC22D3, TSEN15, TSLIG3B, TSN, TSPAN11, TSPAN15, TSPAN5, TTC28, TTC3, TTC7B, TTLL12, TTLL4, TTLL5, TUBB, TUBB2A, TUBB3, TUBB4A, TUBGCP4, TUBGCP5, TUFT1, TWF2, TWSG1, TYMP, UACA, UAP1L1, UBA7, UBASH3B, UBD, UBE2A, UBE2E1, UBE2H, UBE2L6, UBE2Z, UBE4B, UBP1, UBR3, UBR4, UBR5, UBXN11, UBXN2B, UBXN7, UBXN8, UCK2, UCP2, UFSP2, UGGT1, UNC119, UNC13B, UNC93B1, UQCC1, USP13, USP15, USP18, USP25, USP28, USP30, USP33, USP34, USP38, USP42, USP53, USPL1, UST, UVRAG, VAC14, VAMP7, VASH1, VASP, VAV1, VAV3, VBP1, VCL, VCPIP1, VDAC3, VEGFC, VEZF1, VGLL4, VIP, VIPR1, VNN1, VPS13B, VPS13D, VPS26B, VPS37B, VPS37C, VPS45, VPS8, VRK1, VRK2, VSIG10L, VSTM2L, VTN, VWA8, WARS1, WASHC4, WASHC5, WASL, WDCP, WDFY1, WDPCP, WDR11, WDR12, WDR3, WDR44, WDR6, WDR73, WDR89, WDTC1, WFDC10B, WFS1, WNT6, WRN, WWP1, XAF1, XKR5, XKR9, XPC, XPNPEP1, XPO6, XPOT, XRN1, XTBD1, YARS1, YBEY, YEATS2, YIF1A, YLPM1, YPEL3, YPEL4, ZBP1, ZBTB43, ZBTB5, ZBTB7C, ZC3H12A, ZC3H12C, ZC3H12D, ZC3H13, ZC3H14, ZC3HAV1, ZCCHC10, ZCCHC17, ZCCHC2, ZCCHC4, ZCRB1, ZFHX3, ZFP3, ZFP69, ZFP69B, ZFPM2, ZFYVE21, ZFYVE26, ZHX3, ZIC3, ZMAT3, ZMIZ1, ZMYM4, ZMYND15, ZNF106, ZNF107, ZNF121, ZNF142, ZNF146, ZNF219, ZNF318, ZNF33A, ZNF382, ZNF480, ZNF524, ZNF541, ZNF587B, ZNF618, ZNF620, ZNF638, ZNF652, ZNF675, ZNF718, ZNF74, ZNF768, ZNF780A, ZNF823, ZNF830, ZNFX1, ZNRF2, ZSWIM7, ZYG11B, ZZEF1
Column: 41380_2023_2166_MOESM2_ESM.xlsx-IFNalpha_High-SYMBOL

Genes (246): ACOT9, ADAR, ANKFY1, APOBEC3A, APOBEC3B, APOBEC3D, APOBEC3G, APOL1, APOL2, APOL6, ARHGAP21, ARHGAP25, ARMC12, ATF5, ATP13A1, ATPSCKMT, AXL, BATF2, BST2, BTN3A1, C5orf34, CALCOCO2, CASP1, CBR1, CCL13, CCL7, CCL8, CD163L1, CD38, CD47, CD80, CHD8, CHMP5, CIDEC, CMPK2, CMTR1, CNP, CXCL10, CXCL11, CXCL9, CYP2S1, DDX60, DDX60L, DECR1, DEFA5, DEK, DHX58, DTX3L, DYNLT1, DYSF, EED, EIF2AK2, EPHB2, EPSTI1, ERAP1, FBXO6, FGL2, GAL3ST4, GALM, GBP1, GBP2, GBP3, GBP4, GFRA2, GIMAP4, GIMAP8, GMPR, GNB4, GTPBP1, GTPBP2, GUCY1A2, H4C5, HELZ2, HERC5, HERC6, HESX1, HIVEP2, HK3, HLA-E, HLA-F, HTR2B, IFI16, IFI27, IFI35, IFI44, IFI44L, IFI6, IFIH1, IFIT1, IFIT2, IFIT3, IFIT5, IFITM1, IFITM2, IGFBP4, IL15RA, IL1RN, IL3RA, IL7R, IRF4, IRF7, IRF9, ISG15, ISG20, ITSN1, JAK3, JUP, LAMP3, LAP3, LILRA5, LILRB1, LILRB2, LSS, LY6E, MCOLN2, MDM4, MED15, MFSD12, MLKL, MNDA, MOV10, MREG, MT1B, MT2A, MVP, MX1, MX2, MYD88, MYOF, N4BP1, NCOA7, NIBAN1, NMI, NT5C3A, NUB1, NUPR1, NXPE2, OAS1, OAS2, OAS3, OASL, ODC1, OGFR, OGFRL1, OLR1, OR2D2, PARP10, PARP12, PARP14, PARP9, PDCD1LG2, PDGFRL, PEX5, PHEX, PLAAT3, PLAAT4, PLEKHG6, PLSCR1, PML, PNPT1, PNRC1, PPM1K, PSMA4, PSMB8, PSMB9, PSME2, RAB38, RAB8A, RABGAP1L, RBCK1, RICTOR, RIGI, RNF213, RNF31, RSAD2, RTCB, RUBCN, SAMD9, SAMD9L, SAT1, SCIMP, SCIN, SECTM1, SELPLG, SEMA4A, SEPTIN4, SERPING1, SHFL, SHISA5, SIDT2, SIGLEC1, SIGLEC10, SKIC3, SLAMF7, SLC38A5, SLC44A2, SLFN5, SMIM5, SP100, SP110, SP140, SP140L, SPATS2L, SPHK1, SPTLC2, STAC3, STAP1, STAT1, STAT2, STAT4, STMN1, STOM, TAP1, TAP2, TDRD7, TLR3, TMEM123, TMEM140, TMEM229B, TMEM50A, TMEM63A, TNFSF10, TNFSF13B, TOR1B, TRAF5, TRAFD1, TRANK1, TRIM14, TRIM21, TRIM22, TRIM25, TRIM38, TRIM5, TRPS1, TYMP, UBA7, UBE2L6, UNC93B1, USP18, WARS1, XAF1, XPO6, XRN1, ZCCHC2, ZNF620, ZNFX1
Column: 41380_2023_2166_MOESM2_ESM.xlsx-IFNalpha_Low-SYMBOL

Paper: PMC11041692 (part 1 of 3)
